Paper: PMC8786205
Source: Rummagene, which extracts columns of genes from supplementary tables. Genes are given as human symbols even where the study used another organism, and not in the table's order.

Column: pone.0259992.s001.xlsx-Table_S1a-Table_S1a
Caption: cases with a mutation, and percent of cases with a mutation is presented as **S1 Table**  Data subset summary.This supplementary table contains a data summary that breaks down the number of mutations and their DDR and/or CM classification. There is a summary for each data subset: Least Conservative (High and Moderate), Least Conservative (High), Mid Conservative (High and Moderate) and Most Conservative (High and Moderate).(XLSX)  Click here for additional data file
Genes (30): ARID1A ARID2 ASH1L ASXL2 ATM ATR BPTF BRCA2 CDKN1A CDKN2A CHD6 CHD7 CREBBP EP300 ERCC2 HUWE1 KANSL1 KDM6A KMT2A KMT2C KMT2D NCOR1 POLQ RB1 SETD2 SRCAP STAG2 TP53 TRRAP UBR5

Column: pone.0259992.s001.xlsx-Table_S1b-Table_S1b
Genes (11): ARID1A CDKN1A CREBBP EP300 KDM6A KMT2A KMT2C KMT2D RB1 STAG2 TP53

Column: pone.0259992.s001.xlsx-Table_S1c-Table_S1c
Genes (19): ARID1A ASXL2 ATM BRCA2 CDKN1A CHD7 CREBBP EP300 ERCC2 KDM6A KMT2A KMT2C KMT2D NCOR1 RB1 SRCAP STAG2 TP53 TRRAP

Column: pone.0259992.s001.xlsx-Table_S1d-Table_S1d
Genes (14): ARID1A ATM BRCA2 CREBBP EP300 ERCC2 KDM6A KMT2A KMT2C KMT2D RB1 STAG2 TP53 TRRAP
